Paper: PMC10840824
Gene lists read by software from the paper's tables and supplementary files (Rummagene). Names were converted to human gene symbols, whatever the organism studied; row order is not kept.

Column: v319.xml-Table_3-Major_Enzyme
Genes (8): CES1, CYP1A2, CYP2B6, CYP2C19, CYP2C8, CYP2C9, CYP2D6, CYP3A4
